Paper: PMC9070392
Gene lists read by software from the paper's tables and supplementary files (Rummagene). Names were converted to human gene symbols, whatever the organism studied; row order is not kept.

Column: RA-009-C9RA05141D.nxml--Salts
Caption: parameters, nitrogen content (NC), oxygen balance (OB) of hydroxylammonium bistriazole-derived salts were summarized in **Table 1**  Predicted heats of detonation (Q), detonation velocities (D) and pressures (P), nitrogen content (NC), oxygen balance (OB) and impact sensitivity (h50) for the saltsA1A2A3A4A5A6A7A8A9A10B1B2B3B4B5B6B7B8B9B10C1C2C3C4C5C6C7C8C9C10D1D2D3D4D5D6D7D8D9D10HMXRDXCL-20
Genes (22): PLEKHM1 C3 C2 EMP1 C6 UBA7 RDX NDUFA2 C7 DIO2 C4A CENPX CD80 SEMA4D C5 MAB21L3 DIO3 C9 ACKR2 C12orf57 ENPP3 TWF1
